Paper: PMC12896351
Gene lists read by software from the paper's tables and supplementary files (Rummagene). Names were converted to human gene symbols, whatever the organism studied; row order is not kept.

Column: 12885_2026_15566_MOESM1_ESM.xlsx-Sheet1-Unnamed_0
Genes (22): YTHDF1, VIRMA, IGF2BP2, YTHDF3, METTL3, IGF2BP1, IGF2BP3, RBM15B, RBM15, HNRNPA2B1, LRPPRC, CBLL1, FMR1, METTL14, FTO, ZC3H13, WTAP, YTHDF2, ALKBH5, HNRNPC, YTHDC1, ELAVL1
